Paper: PMC13759312 (part 1 of 3)
Gene lists read by software from the paper's tables and supplementary files (Rummagene). Names were converted to human gene symbols, whatever the organism studied; row order is not kept.

Column: 41551_2025_1584_MOESM3_ESM.xlsx-Table_S1-1-Unnamed_1
Genes (1873): TMEM237, CPD, TM9SF4, MRPL53, TOP2A, DTYMK, TUBA1C, NIPSNAP1, ARHGEF6, STK38L, RHBDD1, AFG2B, OXA1L, REEP5, BMPER, ENTPD7, HM13, CSDE1, NT5E, APOC3, MCUB, PDGFRA, TOR1AIP1, DIS3L, ALG5, ROMO1, MRPL21, FTH1, TFAP4, EDC4, CCDC86, MGAT4B, TRAPPC8, CORO2B, NDUFAF3, PCBP1, COPG2, ATP13A1, TOMM22, DNAJB14, WDR26, PDE12, VRK2, STAU1, SERPINE1, ABI1, TMEM97, VPS4B, SZRD1, ITGB5, ATP11B, DDX28, NCLN, MED16, TMEM41A, TRIM59, TUBGCP4, SARS2, ANKHD1, ZFYVE16, SUN2, CNIH4, TBL3, MKI67, POM121, ATP5PB, GK, TRAPPC5, GFM2, ATXN3, KIF23, PPP1R12A, GGCX, YBEY, UHRF1, CES1, IQGAP3, CEP131, MBLAC2, COQ8B, CGAS, SURF4, NCAPG2, EPHX2, POLR2C, F3, F5, TRMU, GPX3, CDIPT, STEAP3, COQ6, PIEZO1, IGF2BP1, ATXN2L, IDH3B, THEM6, TGFB1, XTBD1, KLC1, PLOD3, TRNT1, SRP68, EIF3F, COPG1, SLAIN2, RAB3D, PATL1, POLA1, ABCB7, NME3, TK2, RAB35, RAB11FIP2, TSFM, EIF4G1, ABCD3, SLC38A12, F2, HCCS, P3H1, MRFAP1, CXCL6, HFE, LUZP2, SCYL1, PLAUR, CLDND1, CNNM4, C8orf33, TOR1B, SAMD1, MRPL49, MRPL4, PMVK, NENF, CS, KDSR, HMCES, NADK, TRIOBP, PPIF, CCNB1, CUX1, MRPS27, SPCS3, SIK3, TWSG1, IVD, FBXW11, FASTKD4, SAR1A, CHEK1, TXNRD2, LAMB1, LNPEP, TOMM70, VPS4A, LPGAT1, SS18L2, CRELD2, URB2, TEAD1, UCK2, RAB4A, NDUFV1, ASB6, RIPOR1, RAB4B, MLST8, PDHA1, SYT11, FLAD1, TUBG1, TP53BP2, PRPSAP1, PTDSS2, ULBP3, FASTKD1, HSD17B11, TAPBPL, PGAM5, TNFRSF10B, ERG28, IFIT5, ESYT2, TYMS, TTC27, B3GAT3, NOL11, SERPINC1, CEP89, MIGA2, RRM2, TGFB2, CPT1A, DNAJC16, CCN2, PCID2, EEPD1, PGRMC1, RAB24, LRP10, NOC4L, ANLN, TBCD, PHLDA3, TXNDC11, KLC2, MAPRE2, ACVR2A, HPS3, MTR, ADAM15, TMEM131, SLC27A4, HAUS7, TTLL12, ENTHD1, ADAMTSL1, NDUFB1, DSC3, NDUFAF4, GATB, TNPO2, TTC5, SPC25, UGGT2, MCM5, PTRH1, KTI12, ALDH2, FARS2, ATP5PO, BCR, EPHB3, EBP, SQSTM1, TRPV2, NAA40, PALM2AKAP2, MED20, ACOX1, LUM, CLN6, PLPP6, ANXA3, P4HTM, NARS2, VPS8, MTIF2, EGFR, ATP1B3, NDUFS7, EXOC5, XYLT2, PPP2R2A, TRMT1L, TAF10, TMEM161A, BTF3, ITPRIPL2, SCP2, NRBF2, SLX9, FAM20B, FLII, NDUFA11, XPNPEP3, TNIP1, CAMLG, TGFBR2, NCEH1, CNEP1R1, YIPF5, COQ3, NDUFA9, SERPINB8, SFT2D2, BUD23, MRPS17, PDCD10, NIPSNAP2, PPP1R12C, SLC33A1, DHDDS, SCD, GUK1, XPO6, MGAT1, DHRS7, VCPIP1, CNOT1, RAB3IP, TOMM40, B4GALT7, KIF20A, ALCAM, SLC25A16, MRPL1, EIF3I, OXSM, MALSU1, RPIA, WFS1, PAPSS1, CARS2, DUT, NRP1, FSTL1, COPA, TUBGCP3, ACOT9, ERF, ABCB10, MCU, SMPD4, CIAO1, ARHGAP22, GRAMD2B, SLC16A3, OPA3, MYO5A, NUP188, NUP50, CYP1B1, TMTC3, IARS2, MIS12, SLC25A6, SPOUT1, FDX2, GDE1, EMC10, VPS13A, TRAPPC12, MYL6, RAB5A, AIMP2, SCAMP3, MED21, SACM1L, SRPRB, ATPAF2, FNIP2, CAD, MRPL45, MAP1S, TMED5, GALNT2, SLC25A20, MAPK1, RAB32, ANXA1, POLDIP3, ALG1, MRPL11, DNAJA2, STT3B, DCTN1, SLC4A2, MCM6, LRRFIP1, ANXA7, CKAP4, PPP4R1, HBA1, SAMM50, TATDN1, VDAC3, CYB5R1, CRBN, AKAP9, NUP88, ABHD11, BRAT1, PTPN9, SLC39A11, MMS19, RETREG2, CD151, ITM2C, SEL1L, MCM4, ISCA2, POC5, RDH11, MAP2K3, SMG8, EIF4A1, AGPAT5, TOR1A, GOLGA7, ATP5PD, ZWILCH, FAM3C, MOCS3, FAM91A1, ATP2C1, LARP4, NFXL1, CD274, SELENOT, VMP1, PTGR3, DGCR2, MAP1LC3B2, CYB5R3, TOM1L1, KRT19, MASTL, LDLR, DNMT1, HEATR1, FLCN, PSMG1, TIMM29, ALG6, COLGALT1, TNPO1, LRPPRC, SLC35A2, ITM2B, ACSL3, NEK7, SMC2, MYL9, PMPCA, B3GALT6, VPS26C, MAN2A1, ATP5F1B, RANBP10, CTU2, RRM1, DUS3L, CPT2, AP5Z1, CYBA, SSNA1, MFF, AKT1, MPZL1, RAB22A, LRWD1, CYB5B, IKBKB, COMMD4, NOA1, PCBP2, ETHE1, POGLUT3, PHYH, TBC1D15, NUP155, TFB1M, GEMIN5, COG6, ELP1, MAIP1, CHP1, ENTPD4, HNRNPA0, MTHFD2, ASAP2, SYPL1, ATP6V1H, HIRIP3, CDK4, GCN1, DNAAF5, ATXN10, DNAJA1, PSMC1, ILK, FAR1, VKORC1, UTP4, ADAMTS4, RAB10, BNIP1, EIF2S3, MOXD1, UBE2G2, KIF19, MRPS7, NUP85, PPP6C, KIFC1, BOLA2B, G3BP2, MBD3, HSD17B12, RAB3GAP1, HEG1, UST, HSPB1, VANGL1, MRPS34, NACC2, ANAPC7, ECE1, ALG13, MTFMT, MRPL18, AP3S1, COPB2, OSGEPL1, PSME3, DBN1, SLC9A6, UBB, NUDT16, ATAD3B, UBASH3B, JMJD1C, TIMM22, AAAS, PIK3R2, CAPRIN1, ACADVL, NDUFS8, ARF4, RBM14, WBP2, JAM3, TPD52L2, KIRREL1, GRHPR, PHB1, JAK1, AASS, TMEM109, SLC6A9, TACC1, RAB18, CCN1, KIFBP, TCP11, KRT6B, THY1, ATG9A, GALNT7, MLEC, TMEM115, ACOT7, LPCAT2, ARPP19, ARL8A, ALG3, GPX1, RANBP2, ORMDL2, IFT52, PTPN1, BTF3L4, ARFGAP1, GNAI3, STRN, RFC3, TMEM245, SERPINB2, GSK3A, STBD1, IMP4, CSNK2A3, BCL2L13, PLPP3, MTX1, MSRB3, KPNA4, DGLUCY, SPPL2B, MYO19, SPG7, NDUFA13, TRAP1, ATXN2, FAT1, CCPG1, STOML2, POLR2J, JUND, ANAPC13, MARK2, ACOT1, FADS1, MRM2, AGK, TARS1, SRXN1, GSTZ1, GCDH, HEATR6, OSBPL3, PUM1, MRPL44, SORT1, NDUFB9, ARMCX3, SLC38A1, SLC71A2, MRPL16, CRNKL1, PARP2, CXCL1, DLD, PAM16, VASN, LAMC1, CINP, NDUFB6, CPNE7, SDHD, MMP14, ATP1A1, EHHADH, YEATS4, PSMG2, DCBLD2, MYO1E, GSK3B, SEC22B, MYH8, EED, SLIT1, LARP4B, PIK3C3, EXOC3, TRIM23, ZW10, GTF2F2, PSMD12, HAUS3, CEP97, UPRT, TELO2, MYL6B, YARS2, GNL3L, TJAP1, ECI2, CYP51A1, MED30, DAGLB, RAB1A, ANKRD17, MAGED2, TIMM21, HSD17B7, ERO1B, HTATIP2, RTTN, CLCN3, MRPS16, CDK2AP1, GPR176, LTV1, METTL9, CYC1, RIN1, OTULINL, LSM14B, RMDN3, EIF3H, GTPBP6, LZTR1, ERAL1, CENPV, ANKRD18B, CD2AP, PRSS23, SPRYD4, ISCA1, RAB43, H3-7, TIMMDC1, TM9SF1, MORF4L2, MAP4K2, EMC8, HSPB6, DAG1, SAR1B, NRP2, ERP44, RINT1, UQCC1, NDUFV2, DIPK2A, NDUFAB1, GPKOW, C19orf25, GATC, CLSTN1, KIF22, MCM2, GLRX5, BCL2L1, DUS1L, ATP6V0A2, OVCA2, EPG5, HEATR5A, CAPN2, MCAT, CCDC51, ITGA6, MRPS23, EIF2B2, OGFOD1, CPNE2, NAT14, TRMT10C, COPZ1, NDUFS2, SLC38A2, ACOT13, MAPKAPK2, EMC7, CKAP5, SLC25A12, RETREG3, DHX33, TNFRSF1A, LCMT2, EDIL3, IFT172, PDP1, MPP1, TTC1, MGAT2, TET1, NAGPA, HELLS, UHRF2, HSPA1L, MRPL58, NRM, TBL2, TMEM47, SNAPIN, ITGA5, LYPLA1, PCNA, TMX2, FAF2, NLN, NAV1, SYVN1, STAMBP, COMMD8, CDKAL1, MLYCD, EIF3K, ERBB2, AFG3L2, WLS, MAN1B1, PRIM2, MRPS30, VAPA, FAS, APMAP, RAB31, EXOSC10, MSRB2, PPTC7, HDHD5, GTPBP10, SYAP1, DCUN1D5, RTN4, MRPS10, RASA3, VPS13B, OGDH, BRK1, A2M, TBC1D7, SEC11A, NUMB, ARF1, VAPB, ARAF, DHX40, EXOC4, RBM3, ACAD11, MIA2, NME4, CRTAP, VPS41, NDUFB10, HPF1, TMX4, MIMS1, TOP3A, MYO1C, VTN, AIFM2, RPN2, UFL1, NOTCH2, ARHGEF40, ADAM9, YRDC, ECSIT, AP3M2, FKBP10, POMGNT2, CNST, CDC16, ARL6IP5, MRPS31, ALKBH1, TSPAN6, TBP, TSPAN10, HSF1, UBE2J1, TUBB6, NADK2, NUP43, ABRACL, GAK, NIPSNAP3A, TOMM5, CCT7, NDUFB8, UACA, NR2C2AP, ISOC2, VMA22, ARL8B, ZNF318, HNRNPF, SPR, NEDD4, SENP6, CCT2, HYOU1, DERL2, ERLIN1, GNPTG, NIP7, CLPX, LDOC1, NKIRAS1, WDR37, SFXN3, NUP93, RIDA, QTRT1, CDK2, CIP2A, GUF1, EXTL2, SQLE, QRSL1, NCAPD2, DGKE, DNASE1L1, PSMC2, ZC3H11A, CDR2, SLC25A25, TGFBR1, RAB8A, P4HA3, PRKACA, PACC1, CFAP69, IDH3G, STK10, DNAJC3, MRPL13, UPP1, EIF3B, PEX3, VPS33A, GLG1, DNAAF10, TMEM87A, RAB12, EMC2, HINT2, ADAM10, ALG11, MCM7, AGPAT2, MIPEP, ALDH18A1, ALB, RAB21, EXOC1, COPS8, IDI1, DEGS1, AP5M1, MTMR14, NCSTN, SCCPDH, PTDSS1, CALCOCO2, PDK2, WDR87, CAV1, ANKRD52, PWP1, ANKRD13A, APOBEC3B, DTNB, FLNC, RHOT1, COMMD3, COMMD9, TTC13, HAUS4, CNOT7, MRPL43, KIAA0825, KIF15, KIF4A, GALK1, PRPS1, TIMM17B, NOL6, ANGEL1, GFPT2, CEP170, SCAMP4, IFITM1, DERL1, SCFD2, PKD2, HS2ST1, SCARF2, SUMF1, TRMT5, ATP6V1F, CARHSP1, CCT4, HSPE1, D2HGDH, RAC1, ARF6, FNDC3A, GLMN, MAGED1, NEFM, SLIRP, LAMA5, ZFYVE1, PKN1, USP40, ASPSCR1, CDH2, SLC25A5, GID8, PRIM1, SLC12A2, ADIRF, SRP72, NUP35, WASHC4, AXL, TPRG1L, SLC25A11, CCDC134, SEC14L1, SLC5A6, ANO10, CNOT9, COX15, METTL13, SRP19, TRUB1, RAB9A, AVEN, NUDT4B, SURF1, TBC1D10B, CCDC90B, TRIM26, ARMC6, LRRC59, HMOX1, RAB11B, KIF2C, MCCC2, ABCF3, LEMD3, CAPNS1, CLDN11, RAB11A, PEX14, LYRM2, NDUFB7, HSPH1, TACO1, ETFB, ARCN1, SIGMAR1, ANO6, MYO10, EIF1, MRPS18A, PITRM1, TFB2M, TOR1AIP2, ATRN, SLC3A2, SHMT2, FBXO30, AJUBA, ARMCX1, DNAJB6, CDC50A, MARS2, TMEM222, MRPS35, PDZRN3, LRRC8E, MON2, ERCC6L, HSD17B4, HECTD3, POLDIP2, TMEM165, MARK3, KYAT3, LONP1, FOXRED1, PIGT, CAPN5, MSH2, NCAPG, SRRM1, FASN, GOLM1, UQCRC2, GOT2, SMTN, CNN3, TMEM138, TUBAL3, ITIH2, NAA15, PACSIN3, PIGW, MRPL55, MED10, SDCBP, CDC27, EIF2B3, PAPSS2, UXT, NEK1, VWA8, SKP1, GEMIN4, THEM4, NDUFS1, GALNT1, EIF3L, GLUD1, COX5A, TUBA4A, IQSEC2, DPY19L1, ACBD5, LIMA1, NUDT1, C3orf38, UBE2D3, MRPS9, RHOT2, RNF40, RGS19, SECISBP2L, MRPS6, SPC24, EMSY, HACD3, MRPL42, MYO9B, DHRS4, HSD17B10, PRXL2A, RAB1B, RIOX2, FEZ2, WDR35, NSMCE1, NMRAL1, DHX32, MMAB, ELAC2, ST6GALNAC5, IARS1, PVR, SNX3, CAMSAP2, AHNAK2, RBM34, ANKLE2, C9orf72, EXOG, ATP5MG, CHAF1B, TOMM34, GATAD2A, CDYL2, PNPLA6, GPRASP3, FKBP8, AIMP1, PRKG1, VPS16, TMED1, NIPA1, VDAC1, AACS, UQCR11, DCP1B, EXOSC4, RALB, GPHRB, CIAO2A, REEP6, HNRNPH2, MOGS, LMBR1L, MAN1A1, ICMT, SFXN1, CC2D1A, RETSAT, RAB5C, SUCLG1, CYB561, YIF1B, EXOC8, UMPS, MRPL24, RER1, PNPT1, ALDH1A3, CDC23, ABI2, MRPS28, STUB1, LTN1, MZT2A, IKBIP, ACVR1, PDHX, PREB, ANAPC5, MRPS11, LNPK, GINS3, ITFG1, ANTXR2, PHB2, TXLNA, RELL1, OGFOD3, RAPH1, SMARCA5, DNAJC5, SUMF2, WDR62, SELENOO, ANKRD28, ORC5, TMEM205, GXYLT1, SLC23A2, CNPY3, C12orf75, C8orf82, PEX11B, XPO5, COG1, SLC35F2, LPCAT1, KPNA6, BSCL2, MRPL38, ETFA, MYOF, XAB2, MRPS2, SARM1, TUBB3, EXD2, MIEF1, PHKA1, AMDHD2, CD44, EIF4G2, PTX3, KLF16, TOLLIP, GSPT2, CDK1, MOCS1, PITX2, FEN1, GDPGP1, AUP1, TMEM217, DNAJC1, ACO2, MRPL48, CLUH, HAUS6, USE1, B4GAT1, YME1L1, DECR2, GPT2, SLC30A1, RARS2, AFG2A, NAA35, GRSF1, PIGS, ATP5F1D, AAR2, PIGK, EYA3, ATP6V0E2, MYH10, SLC12A4, TTI1, NDUFAF7, ATP5MJ, TIMM23, PDCD1LG2, TAP1, PCYOX1L, RRAS2, ATPAF1, PUDP, TMEM70, RFC4, PBLD, DUS2, ATP6V0D1, LARS2, TARBP2, PDSS2, PQBP1, CEP128, PPA2, DGAT1, POMT1, PLAT, VAMP2, ZDHHC17, SDHA, ABHD12, MAGED4, ACADS, CLPTM1L, LOX, MARCHF5, LYPLA2, SMYD3, FLRT3, HK1, EVA1B, MRPL23, FAM3A, RAB3GAP2, STX18, HSPA9, IL6ST, GSTM4, SLC35B2, TST, GIPC1, RIPK1, COX4I1, TOR4A, UBAC2, SLC15A4, IRF2BP1, AGTRAP, FAM20C, REEP4, NTMT1, SLC39A14, NDST1, WDR41, SLC1A4, EIF2D, NME6, ABHD10, CFL2, RBM17, COMMD6, MMP1, CDAN1, UGCG, TREX1, CSNK2A2, POLR2L, DSG2, IMMT, DCAKD, DNAH11, GTF2B, ATXN7L3B, SCAMP1, MTHFD1L, LRCH4, TOE1, F10, ARHGAP21, DHPS, DNMBP, RPN1, DDX17, SLC25A10, GNG12, ZNF598, MRPL9, STX16, RAC2, ACOT8, PSMD13, ANKRD11, DCXR, DDX21, CHPF, FTSJ1, ATL2, ROBO1, TRAPPC4, GPR107, C1orf122, ARHGEF7, EEF1E1, SYNM, PTPRK, IGFBP7, DNAJB4, DNAJC11, PON2, KGD4, ATL3, GADD45GIP1, NOB1, PNKP, SLC12A8, PDF, FTL, FXN, PARD3, SLIT2, OSBPL11, TCP1, PHLDA2, RMND1, CACUL1, TMX3, VMA21, LIMK2, CHCHD6, SLC25A3, EARS2, HSPD1, MRM3, WDR3, AQR, PPP2R1A, BCKDHB, COX7A2L, POM121C, YIF1A, TRHDE, EDEM3, ATP5F1A, ECHDC1, SLC25A13, GOLPH3, FLOT2, EXOSC6, MRPL47, SHARPIN, HLA-C, MTA3, DUSP23, KRT8, HAT1, LMF2, MDK, OARD1, PPP4C, KCTD9, RAB3B, ATP5ME, NDUFB4, LETM1, VPS29, C1QBP, SCO1, STX12, TUFM, PRRC2B, MRPS22, SLC4A4, KEAP1, EMC4, KIAA2013, TIMM44, PHLDA1, LARP6, TAF6L, IMPDH2, GLIPR1, ANXA2, ANKS3, SMC6, ADK, GRIPAP1, PUS1, YIPF4, AASDHPPT, CCNDBP1, VASP, RAB11FIP5, USP24, FHOD1, ATP6AP1, TM9SF3, BCAT2, NT5DC2, COG3, METAP1, COX7A1, IKZF2, MRPS25, RTN3, FUBP3, NDUFS3, CHTF18, SACK1D, PARS2, APOBEC3C, NDUFA10, ALG8, COG7, SPIRE1, MGLL, MYL12B, MRPL15, XPR1, RHOG, MTCH1, ACAA2, CDC42EP1, EIF3A, DHFR, COX6B1, MCL1, CLEC11A, CHD1L, UNC45A, LIG1, ARL6, TPST1, RAB2A, TMX1, UBE2S, TK1, DNAJA3, PRDX3, AGMAT, ATP5F1C, EPHB4, ITGB6, SCAMP2, MCCC1, BSDC1, SLC35E1, DNAJB1, ACADSB, TUSC3, TMEM263, SLC37A4, SACS, RAB13, SLC20A1, NUP160, MGST1, SMARCC1, GCA, MRPS18B, AHCTF1, TRAPPC1, ALDH3B1, ECHS1, AARS2, TRAPPC2L, GPAA1, ZGPAT, VPS18, SSBP1, FUT8, MTERF3, DOHH, ADSL, KIFAP3, HACD2, TMEM209, MRPS14, ABHD6, BCKDK, BAG5, MRPL17, COMT, ALAS1, TTC17, EIF3G, NT5DC3, SNAP47, SPTLC1, ATG2B, LEMD2, PISD, UFSP2, POLG2, ST7, CHUK, ANAPC1, PARP4, ARAP3, SIRPA, SEH1L, MAGT1, ODR4, MXRA8, RP2, NME7, DLAT, HADHA, MBOAT2, ITGA4, SLC25A24, KRT7, TTC4, EPM2AIP1, SMAD2, KPNA3, TMEM59, EIF4H, CCT3, PSMD2, WDR12, BAX, APOA1, GSTK1, NDC1, HSPA14, MTCH2, KLHL20, DAD1, TECR, GRB10, ARL2, PDK1, ELOVL6, PPP2R5C, DCP1A, RAB14, STX8, ARL1, SUPV3L1, MRPL39, TBC1D1, POGLUT2, EMC3, FAHD1, EOGT, IL17RA, MRPL46, RAB3A, NCAPH, SNX24, XXYLT1, ATP5PF, UTP20, TIMM50, NTAQ1, MACO1, NCAM1, NDUFA6, ABCF2, KIF2A, CLPTM1, TAPBP, B3GLCT, MRPL19, LIPA, NCK2, SELENON, FPGS, COPE, DYNC1LI1, MDH2, CDCP1, SNX2, PPP1R18, PIH1D1, AIG1, THG1L, STX6, ATP5MK, ADCY3, TSPAN14, OAT, ZNF384, SLC31A1, SUZ12, KPNB1, ANTXR1, PLGRKT, HAGH, KIF5B, SLC25A15, MTDH, ANXA8, TARS2, TMEM214, POLR2B, STIM2, SARAF, RAB2B, ATAD3A, COQ5, ATP6AP2, QSOX1, NUFIP2, RPL12, TRUB2, ECI1, ROR2, AGPS, VPS53, NSUN4, PODXL, NUP214, PYCR2, EMC1, TNFRSF10A, ERH, COMMD7, DDX56, POLR2E, PI4K2A, ATP1B1, HBB, MFN2, STIM1, FBXO7, MED27, MRPL3, POMK, ETFDH, DDR2, PTPMT1, PNO1, HSDL2, QSOX2, ITPRID2, MRGPRF, SLC71A1, PRKD1, ATP2B4, SLC25A32, CARD19, CD248, DLST, POLD2, SRPK1, SMC4, NTPCR, ITGB1, MYEF2, NAA10, DGKA, NDUFA7, PPP2CB, SDHB, HMGCS1, NUP107, COA3, MYADM, AHSG, TFRC, PIK3R4, SV2C, SHCBP1, IER3IP1, ME2, MRPL40, SLC25A1, PMPCB, ZBTB38, HPS6, SDF2, TSC22D4, AK3, EMC9, PLEKHA5, COX5B, DDX20, NUDT19, MEGF8, RAB7A, ZFPL1, ACAT1, ITGA3, SNX6, SH3GL1, MRPL12, ASNS, EPHA2, SLC7A11, MAVS, IDH3A, ADAT1, ITPA, OCIAD2, UQCRC1, GLS, ZNF281, GNPAT, MESD, NUBPL, BRAP, GBA3, LAP3, YIPF3, TMEM200A, OXCT1, MAN2A2, MARCHF6, LAPTM4A, ZC3HAV1, CLPP, MRPL14, RFC2, G3BP1, PSMC4, JAGN1, IVNS1ABP, ETNK1, SPG21, DSN1, NCDN, TRADD, SLC38A10, AP4B1, SEC11C, PHKB, FBLIM1, LYRM7, LSM12, ODF2, POFUT1, SLC1A5, DIS3, ALDH9A1, NDRG3, GRPEL1, FUCA2, ENY2, MITD1, DNAJC7, NECTIN3, ERGIC1, GPX8, BOLA3, IFT122, PNPLA4, MBD4, SUN1, SNAP23, KPNA2, BPNT2, ABHD16A, RABL3, FASTKD5, NSMAF, TXNDC12, MAPK15, HIBADH, MICAL2, ARFGAP2, VKORC1L1, ZMPSTE24, CHPF2, DDX5, DHRSX, HAUS8, COQ9, NSUN2, STING1, SNX17, INPP5K, ACSF3, EIF3E, BCAP31, MAEA, BRI3BP, MAPK3, ARF5, NIBAN1, EIF4E2, RDH14, NDUFA8, NOTCH3, TMF1, SGIP1, PXDN, TMEM63B, PRDX5, FAHD2B, MGME1, PDCD2L, PEX13, ELOVL5, PDHB, PDP2, VPS51, TRIT1, MARS1, ENDOD1, EXOC7, UBR2, APAF1, CDCA3, BTNL8, ACAD9, ACAA1, MFGE8, GALNT10, POLR1C, SMS, PSMD7, AMIGO2, ERLEC1, SLC25A4, SSR4, CEP95, VDAC2, YPEL5, ALG2, MRPL50, RDH10, CTDNEP1, PDXDC1, COG2, APP, NFATC2IP, MRPS5, RNGTT

Column: 41551_2025_1584_MOESM3_ESM.xlsx-Table_S1-2-Unnamed_1
Genes (1103): ARSA, DYNLRB2, TRIP12, HSPA12A, CALM3, RCC1, SPNS1, RAD23B, SERBP1, CNPY4, RPS25, RPL5, SORD, ANP32E, WRNIP1, INTS3, PSMA5, MEST, SRPX, NQO1, OLA1, USP39, DDX31, CCDC6, SELENOM, DERA, SERPINB1, PTCD3, STX5, EFTUD2, SRP14, AP1M1, RPS12, PDLIM7, PRAG1, SLC37A3, HEXA, CIRBP, NOL9, CDKN2A, PSME1, RFC1, CD109, SPON2, PPP1R8, ACTN4, CRABP2, UBE2E1, ABLIM3, BLVRB, TALDO1, UBE2G1, MYG1, CNOT12, NOP2, RRP1, AGO3, CACTIN, UBA7, GRAMD1C, RPS7, PRCP, LRRC17, BACH1, HSP90AA1, LSM3, RBP1, ABHD14B, MAFF, TOP1, CROCC, MSN, TENT5A, NGDN, DKC1, POP4, CLK3, RPL4, SSRP1, RPF1, TNKS2, SRRM1, DDX27, NAP1L4, BRIX1, ICAM1, RRP1B, TSNAX, TPT1, ZBTB38, TXNDC17, NLRX1, BCL10, MED4, S100A13, GRB2, IGFBP3, GALNS, DDX1, TES, S1PR2, PPM1A, YWHAG, RPL23A, CTSC, RPL7A, CMPK1, TSPAN15, SLC44A2, PGM1, SEC63, ARFGAP3, PPIL4, SH3BGRL3, CSRP2, AKAP8L, WASHC3, USP9X, UBE4B, PTGR1, P4HA2, FBLN2, C11orf68, PGP, NECAP2, CWC27, GTF3C5, RBM19, CTSZ, CPQ, FARP1, SEPHS2, ARSK, LDHA, SPATA31D3, FSCN1, GBP1, ANKZF1, SNRNP40, ALDH16A1, YWHAE, LENG8, UBR7, CHERP, MTREX, FAM117B, CHD3, RCOR1, CD9, CCNL2, OS9, SUB1, COL6A2, FLYWCH2, POLB, TIMM8A, RNF213, MYBPC3, UTP11, SCYL2, ACP2, CAVIN1, FARP2, HNRNPD, DDX42, MAPRE3, ZC3H4, ADH5, TULP3, MEIS1, TSC1, PAXBP1, HNRNPDL, ABCB6, SMAP1, DBR1, ISYNA1, RPL35, ZEB1, PRDX1, FN1, PGM2, HEBP2, PEPD, MECP2, TP53I3, FERMT2, UBE2N, CRK, METTL14, SELENBP1, SMU1, TAGLN2, DRG1, GOPC, DDX46, SRSF4, PPP2R5D, RTRAF, PTPA, NCKIPSD, FSD1, THBS1, AHNAK, PLCD1, C12orf43, IGFBP5, PTGFRN, SMAD4, EPN1, DCPS, COPS2, ENOPH1, TRIAP1, TAOK3, CLIC1, DYNC1I2, SOD2, CTNNA1, HNRNPL, PPME1, PSMA7, PSMA4, CUX1, RPL14, SNRPB, AATF, INTS2, SH3BGRL, MAN2B1, SMAD3, NUDT21, SMARCA2, POFUT2, WASF2, MRC2, HINT3, CDH13, TENM3, CHMP1B, NOC2L, DDX24, TLN1, FDPS, GNAI1, G6PD, DDB1, CREBBP, TSR1, LAMTOR5, SNRPA1, SRSF7, RNPEP, SH3RF1, LCMT1, MALL, CHD4, SRSF5, SRA1, DPY30, CEBPZ, UBE2K, SLC35A4, TBC1D8B, GTPBP4, C1R, DDX54, DCPH1, DIMT1, EDF1, DPP3, ARMC1, JUN, HNRNPAB, SF1, ABCA1, SF3B2, LYAR, ERO1A, RABGEF1, BIN1, TMT1A, RRP12, PSAT1, FTSJ3, CNNM3, ELOB, CALD1, RTCB, HMGB2, NPEPPS, NACA, RRAGB, CLIC3, MRTO4, MAK16, AP2A1, ARLN, CRYZL1, COL18A1, PYGL, TIPRL, AHCYL1, RBM25, ALAS2, UBXN7, MMP3, SRSF2, SNAP91, TYMP, GJA1, PLD3, GALNT5, CALU, PSMB8, NAMPT, RSBN1, RPS11, NPM3, TRIM22, ARPC5, CBR3, HP1BP3, UBLCP1, BCAT1, MOSPD1, DIP2C, MDH1, BCAM, TDP2, TMIE, TRIM16, ARHGAP21, CTSD, SGSH, RPL17, STAM, DDX41, TRIP6, UTP18, NADSYN1, RPS3A, SF3B3, SNX18, PUF60, GNA13, ARMC10, GORASP1, SNX15, RPL19, AGPAT4, LRP1B, LAMP2, RMDN1, NID2, ACIN1, PFKFB3, DNPH1, LGALS3, EZR, USP15, EIF5B, ARL3, LIMCH1, MIX23, NIBAN2, DAB2, LSG1, ACBD6, CLTA, LGALS1, DPYSL2, PSMB1, ACTR3, LUC7L2, SCRN2, AP2A2, L3HYPDH, FLNA, ZCCHC10, S100A11, USP48, BCL7A, SMNDC1, CAND1, BCCIP, CPOX, PGAM1, PLCB1, AP3D1, DAXX, TFG, CDC40, KAT7, LEO1, NOL10, TKFC, AIP, GALM, BUB3, SH3BP1, AGFG1, TPM4, FAM114A1, TJP1, MPG, NAGLU, NOP56, RANBP3, NOC3L, SENP3, RPLP0, RRP15, DAZAP1, RPL6, COLEC12, ABHD5, GPATCH1, DBI, GSTM3, RPL32, RBM28, MARCKS, HEXB, ENO1, PGLS, SDF4, PIP4K2B, PDLIM1, SMYD5, RPS4X, CEMIP, PPIA, MIGA1, ARG2, H1-10, MMP2, CD82, TXNL4A, THYN1, DLG3, FAM177A1, PSMB9, EML4, PTK7, ADI1, SCRN1, ZNF207, CMTR1, SRSF1, RPS13, SULF1, JUNB, PFDN6, KDM1A, TCEA1, PSMA3, PAIP1, CTSB, GPC6, CFL1, RPL24, CPSF1, ARPC3, PPP1R7, CCNY, RPL22, PCYT1A, SAP30BP, PAXX, ARB2A, RAD21, CDK11B, TRIP10, GTF2F1, RPL3, SCPEP1, ACSS2, TKT, DNAJC15, MTHFSD, CLINT1, HDAC2, SNX9, PRDX2, CSTF1, FRMD8, BAIAP2L1, SCARB2, SYNC, PAF1, PPP1R21, PRPF19, COL5A1, DNAJC8, SMYD2, GOLGA3, PCMT1, SEC23A, RPP38, RPS8, FKBP7, CZIB, HNRNPU, FBXO22, ZC3H14, SRRT, PLXDC2, MANBA, RRS1, CCDC124, TCERG1, TXN, YLPM1, DTD1, HDHD2, CHCHD2, UBL7, COL2A1, APIP, SIL1, DDX10, GPX4, RPS6, EPN2, INO80, NCBP1, SEPTIN7, RPRD2, PTGES, CDK9, DDAH2, UAP1L1, PDIA4, WDR4, PGM2L1, SEPTIN10, EML2, ZNF428, BASP1, SART3, SPINDOC, NSMCE4A, YAP1, NPC1, TTC38, UBE2I, WDR70, SORBS3, HSP90B1, TCOF1, RNF31, NCAPD3, EIF5, NUCKS1, OTUB1, SAAL1, SRSF10, DVL2, NFKB1, AP1G1, SELENOH, AKAP17A, TPP1, ZNF638, SNRPD1, RSU1, PHF14, TXNRD1, SF3A3, GNL2, THOC6, RPF2, ASAH1, GYS1, ALDH1A1, AKR1A1, CLK1, POLR2A, GLT8D1, CSTF3, CUTA, ARMC9, TERF2IP, APBB2, RPL27, PSAP, CMAS, FOXK2, PRPF3, KRT16, SCLY, MXRA5, RPL36, PRMT9, PLRG1, INTS10, PRPF38A, SOS1, SYNCRIP, OSBP, PARVA, VCAN, SIAE, RSL1D1, ACTN1, SNRNP200, HNRNPA3, SCIN, DEPTOR, CCS, LOXL2, KANK2, CARS1, CARMIL1, GGH, PDLIM5, IRF2BPL, TRIM28, DFFA, TAF15, ELAVL1, UFM1, HTATSF1, YWHAB, TAOK2, HMGB3, TIAL1, CLIC4, ERCC4, EFHD2, PDCL, EIF2S2, EEA1, MSI2, PDXK, BRCA1, COL1A2, NANP, FLNB, PRRX1, NEU1, ACAT2, PHLDB1, UCHL1, NSFL1C, DPF2, GALE, TGFBI, NOP58, LTA4H, SH3PXD2A, ANP32A, PICALM, SARS1, LIN7C, ARHGAP10, RPSA, ADCK2, CTHRC1, CWC22, TPI1, XPNPEP1, EPS15L1, RRP9, COTL1, MRAS, RPS10, RPL21, PLBD2, PTGS2, AKR1B1, RNMT, CALHM5, NRF1, PPM1B, PFDN1, NNMT, SPARC, MTPN, PSMB3, ALDOA, PBXIP1, KHSRP, SUN1, LMO7, VBP1, SHB, GPC1, AK2, STOM, DPP4, LLPH, ACBD3, STK4, NUTF2, EEFSEC, RPS9, RPL26, WASL, TIMM13, GNPDA1, HNRNPLL, SRSF11, TBC1D22A, STMN1, CDR2L, DNAJC2, RILPL1, ZNF22, DSC2, PPAT, NUCLEOLIN, SLC17A5, LRP1, TP53RK, LMCD1, RPL28, AIFM1, FAP, CBR1, ACYP1, CAP2, PRKDC, SEPTIN9, DCTD, NPEPL1, P4HA1, IDH1, CBX5, PDCD5, YBX1, ASH2L, ZSCAN12, ANXA4, HSP90AB1, SFSWAP, IAH1, UBA2, SRSF3, SLC4A1AP, BLMH, INTS9, RBM12, GDF15, SRPX2, FBLN1, GAMT, SEC24C, CAMK2D, APEX1, DNTTIP2, LXN, ILF3, COL6A3, UBA3, EIF3D, PSMB6, SIAH2, RCC2, RPS24, BZW1, CPEB4, GNS, RPS19, PSMB10, NR2F2, PFN1, C1QTNF1, TRA2B, HARS1, TRA2A, CAPG, SNX12, GSR, ATE1, ZCCHC8, PDS5B, TIMCC, FTO, MYBBP1A, CMBL, PLCB3, DHX15, PHLDB2, RBM10, PTGIS, HDAC1, NANS, RBM39, LSM4, ALDOC, KIF3B, STX4, CPSF6, ALYREF, USP14, TAB1, BRD2, COL12A1, PSMB2, PDLIM4, SPOCK1, FOSL2, TSN, RPL8, NASP, COL16A1, AP2M1, LSM1, NOL7, IDUA, IRS2, RPL34, EWSR1, NAE1, GSN, SCAI, SWAP70, DPP7, EXOSC9, NFIC, GSTP1, ATIC, GOT1, RPL27A, CDKN2C, SPRYD7, SNRPD3, PES1, PRPF4, TGM2, TXNIP, RAD23A, TP53BP1, LTBP1, SEC62, PAPOLA, EHD2, SFPQ, SNW1, ARHGEF2, LUC7L3, TPM1, DYNLL1, ALAD, PARK7, HNRNPH3, PPM1G, RPLP2, PARP1, UBE2Z, RPLP1, ALKBH5, MPHOSPH10, TLE3, HDGF, YWHAZ, SNRPF, MRPL33, SEPTIN2, PGD, COIL, IWS1, THOP1, PPIC, XRCC6, EML3, HNRNPUL1, GTF2E1, JCAD, CERT1, THOC2, HMGA1, SRPK2, PRPF31, ARHGDIA, ASXL2, ITGA11, PTK2, EPB41L2, SNRPD2, RPL29, CENPB, EIF2B5, ZRANB2, RPRD1B, DDX23, GDI2, PPAN, GALC, TAGLN, XRCC5, PRRC2A, ARPC2, MAP2, RHOB, GBE1, RPL7, PDGFRB, CUL4B, GON7, ZNF326, PSME2, NUDT5, TAF2, ABCB11, RC3H1, OGFR, DRAP1, GLB1, NFAT5, POFUT4, ACY1, NPM1, DPYSL3, DDTL, IGF2BP3, NUCB1, SF3B5, FGF2, PTBP1, SEC31A, S100A4, STXBP5, ME1, TEX10, CA12, ANKFY1, AKAP8, DCLK2, CDCA8, HNRNPK, RELCH, APEH, PRR5L, HS1BP3, ANP32B, PCOLCE, NUCB2, SLK, GPI, ABCF1, TPCN1, PA2G4, KRT5, MPI, SPIN3, ACTL6A, GHITM, GUSB, NUDCD1, GMPR2, IL1B, IK, TSLIG3B, SF3A1, RBM22, DNASE2, KRT6A, GM2A, HMBS, AKR1C2, NKTR, SAE1, NGLY1, ADSS2, ITGA1, PSPC1, MAP3K4, DDX39A, UPF2, PCBD1, ZC3H18, CRIP2, BPNT1, RNPS1, MID1, RPL10A, PIN4, FBLN5, PEBP1, SNX21, PSIP1, WDFY1, CFH, TRMT61A, RNF25, PPP1R2, GDI1, GAR1, SEC24A, PREP, DDX52, PAFAH1B3, LMNA, HSPA4, RRAGC, PDAP1, PPP3CB, RPL37A, SEC23IP, PDXP, COL6A1, VIRMA, NPHS1, LASP1, PHAX, USP5, CFAP20, RPL31, ANXA11, HNRNPUL2, SF3A2, ENO2, NTM, SH3KBP1, RPS2, SYNPO, XRN1, RPS16, PABPN1, CTNNBL1, GLO1, LSM5, PGK1, COL4A1, CTBP1, API5, RPS18, FKBP3, SUPT16H, EMILIN1, TBC1D2, RRP8, HGS, DCN, LSM8, NRBP1, SNRPB2, CCAR1, CPZ, WBP11, PPWD1, DUSP3, PRDX6, WARS1, UBE2R2, PELP1, GBA1, MAN2B2, FAM120A, SETSIP, TMA16, MLLT1, RPL18, NONO, KIAA1217, CUL5, AGO1, SLC2A3, GOLGA2, HSPG2, GSS, TTC39B, PIP4K2A, ZNF622, RPL18A, FOXO3, BPGM, HINT1, SPECC1, ZYX, SSU72, CTPS1, STXBP3, PSMA2, GSTM2, MNT, COL11A1, PPCS, GLRX3, SNRNP70, SSB, YBX3, STK26, TNS1, PDCD4, AKAP12, RPL7L1, IPO7, PTGES3, PPFIBP1, PELO, FKBP15, MATR3, ZC3HAV1L, MYRF, IMPA1, COL5A2, DPCD, CHTOP, QPRT
